Paper: PMC10070455 (part 1 of 4)
Gene lists read by software from the paper's tables and supplementary files (Rummagene). Names were converted to human gene symbols, whatever the organism studied; row order is not kept.

Column: 41598_2023_32568_MOESM5_ESM.xlsx-Genes_PRunique-ensgene
Caption: detected more TADs in the CR condition (8152 vs. 5870 in PR, Supplementary Table **S5**)  Supplementary Table S5
Genes (733): AAK1, AATF, ABCB4, ABCC1, ABCC4, ACADSB, ACCS, ACOT7, ACSBG1, ACSL4, ACTR3, ACTR6, ADA, ADAM17, ADAM19, ADAM7, ADAM9, ADAMTS2, ADGRV1, AFF2, AGAP5, AGPS, AHR, AIM2, ALDH1A1, ALDH1A3, ALDH1L2, ALDOC, AMMECR1, AMMECR1L, ANGPTL6, ANK3, ANKH, ANKRD16, ANKRD23, ANKRD28, ANKRD39, ANKS1B, ANO2, ANXA10, AP3D1, APBA1, APOBEC1, AQP7, AQR, ARB2A, ARHGAP21, ARHGAP24, ARHGAP27, ARHGAP8, ARL1, ARPC5, ASB6, ATAD1, ATP1A1, ATP1B1, ATP6V1H, ATP8A1, ATP9A, B3GAT2, B3GNT2, B4GALT4, BACH2, BAHD1, BBS9, BCL10, BCL9L, BICC1, BLTP3A, BLTP3B, BMI1, BMPR1A, BRD8, BRI3, BRIX1, BRK1, BTNL2, C17orf67, C1orf159, C1orf53, C2orf42, C2orf78, C5orf34, CABLES2, CACNA1E, CACNG3, CACUL1, CAMK2G, CAMKMT, CAMLG, CAMSAP2, CARD10, CARD19, CAST, CASZ1, CBLB, CBX6, CCAR1, CCDC33, CCDC39, CCDC40, CCDC63, CCDC77, CCNB1IP1, CCNY, CD200R1, CD207, CD47, CDC42BPB, CDH12, CDH23, CDHR2, CDK10, CDK14, CDK15, CDK5R1, CECR2, CELF2, CELSR2, CENPO, CEP41, CES5A, CETN3, CFAP43, CFAP58, CFTR, CHD4, CHRNA1, CHRNB4, CHST9, CIPC, CLCC1, CLDN14, CLEC18A, CLEC6A, CLSTN2, CNBD2, CNNM1, CNTLN, COG5, COL17A1, COL23A1, COL3A1, COL4A4, COMMD10, COMMD3, COMMD3-BMI1, COPB1, COPS4, CPB1, CPED1, CR1, CRB2, CRTAM, CSGALNACT1, CSH2, CSMD3, CSNK1G3, CTNNA3, CTNND2, CTPS2, CTRL, CXCL17, CXCR5, CYP2A6, CYP2F1, CYP7B1, DAB1, DAZL, DCP1B, DDO, DDX1, DDX31, DDX60L, DENND1A, DEPDC4, DEPDC5, DERL1, DGKZ, DIXDC1, DMGDH, DMRTB1, DNAH10, DNAJA3, DNAJC1, DNAJC13, DNAJC21, DNASE2, DNER, DNM3, DNTTIP2, DOCK10, DOCK8, DPP6, DPYSL4, DRC8, DRGX, DST, DTNBP1, DUS4L, DUSP3, DYM, DZANK1, E2F7, EAF2, EAPP, EBF4, ECHDC3, EDIL3, EDNRA, EFHB, EFL1, EFNA5, EHHADH, EIF2S3, EIF3J, EIF4G3, ELMO1, EML6, ENDOG, ENTPD1, EPM2A, EPN1, ERC2, ERI1, ERMP1, ESR1, ESR2, FABP6, FANCC, FANCE, FAP, FARS2, FBRSL1, FBXL5, FBXO28, FBXO42, FBXW11, FBXW8, FER1L6, FES, FGD6, FHIT, FLNB, FNDC3A, FNDC3B, FOSL2, FOXK2, FOXS1, FRMD4A, FRYL, FXR1, GAA, GABPA, GABRE, GABRR2, GALNT7, GAREM1, GCA, GCGR, GLIS3, GLOD4, GNG7, GOLGA6B, GOLT1B, GPC6, GPR156, GPR180, GPSM2, GRAMD1C, GREB1L, GRIA2, GRK1, GSE1, GSPT2, GTF2H2C, GTF2I, GTF3C4, GTPBP2, GUCY2C, HACD2, HACL1, HCCS, HCRTR2, HDAC2, HDAC4, HECTD2, HECW1, HEXA, HHIPL1, HIBADH, HIF1A, HIVEP3, HLX, HMGA2, HMGN5, HOXC11, HOXD11, HOXD12, HOXD13, HPS1, HS3ST3B1, HSD17B11, HSPA12A, HTR2C, IFNAR1, IFT80, IGFL4, IGHMBP2, IGSF11, IK, IL36G, ILDR1, ILDR2, IMPG1, INTS7, IQCB1, ITGA1, ITGBL1, ITPR2, IVD, IZUMO4, JAKMIP2, JKAMP, JUN, KALRN, KANSL1, KANSL3, KAZN, KCNE5, KCNH5, KCNK9, KCNT2, KCTD1, KDF1, KDM2B, KIAA1191, KIF11, KIF20A, KIF21A, KIF3C, KIRREL3, KLF1, KLHDC8A, KSR1, LAT, LATS2, LCMT2, LETM2, LIN28B, LIN52, LMNTD1, LPCAT1, LRIG1, LRP10, LRRC37A3, LRRC37B, LRRTM3, LYL1, MAD2L1BP, MAGI1, MAML2, MAP3K1, MAPK9, MAPKAPK5, MARS2, MAST2, MAU2, MCF2L, MDM4, ME1, MEF2C, MEI4, MEIS3, MFAP5, MFN2, MGAM, MGST1, MICAL3, MICU3, MKRN3, MND1, MOB3A, MOBP, MRM3, MRPS9, MSRA, MTHFSD, MUC16, MUC2, MYL4, MYO1D, MYO3B, MYO5B, MYO5C, MYT1L, NAA25, NAA50, NAALADL2, NBPF4, NCF4, NDUFA2, NDUFAB1, NDUFAF5, NEB, NEDD4L, NEK10, NF2, NFIX, NHSL2, NLRP9, NMD3, NNMT, NOL4L, NOP2, NOSIP, NOTCH4, NPM2, NPPC, NPSR1, NR1H2, NR2E3, NRXN3, NT5C3B, NT5DC1, NTF3, NTMT1, NUF2, NXPE4, OAS2, OMA1, OPA1, OPHN1, OPRM1, OSBPL6, OXR1, PACS1, PACS2, PALB2, PARN, PATJ, PCBP3, PCDH12, PCDH15, PCDHB1, PCNX2, PCYT1A, PDCL, PDE10A, PDGFC, PDK2, PDLIM1, PES1, PGCKA1, PI15, PICALM, PIGB, PIGBOS1, PIGS, PIGU, PIK3R1, PKIB, PKNOX1, PKP4, PLEKHA6, PLEKHB2, PMP22, PMS2, PMVK, POLI, POLR3C, POTEI, POU2AF2, PPP3CC, PPP4R1, PPP4R3B, PPP6R3, PRDM8, PRKACB, PRKAG2, PRKAR2A, PRKCE, PRKG1, PRLR, PROM1, PRR14L, PRR5-ARHGAP8, PRRG2, PRUNE2, PSD3, PSKH1, PSMA6, PSMB10, PSMC1, PSMG2, PTCH2, PTGR2, PTP4A2, PTPRD, PTPRE, PTPRJ, RAB11A, RAB27A, RABGAP1, RABGAP1L, RAD51B, RALBP1, RALY, RAP1GAP2, RASGEF1C, RASGRF1, RB1CC1, RECK, RERE, RERG, RET, RGPD8, RGR, RGS12, RGS6, RGSL1, RHD, RIC1, RNF111, RNF115, RNF14, RNF44, RNF6, ROBO2, ROR1, RPL18, RPRD2, RPS21, RSL24D1, RSRP1, RUNX1, S100A2, S1PR4, SACK1G, SAMD4A, SCAMP1, SCAMP5, SCAND1, SCARB2, SCCPDH, SCIMP, SDK1, SDSL, SEC22C, SEMA4F, SERGEF, SETD3, SGCA, SGF29, SH2D4A, SH3BGR, SH3BP5, SH3GL3, SHANK2, SHC3, SHCBP1L, SHISA9, SIGLEC10, SIMC1, SIPA1L3, SLC14A2, SLC17A9, SLC24A1, SLC25A17, SLC25A31, SLC25A35, SLC27A6, SLC30A5, SLC35F5, SLC41A2, SLC44A1, SLC45A3, SLC4A7, SLC51A, SLC5A10, SLC6A5, SLC9A9, SLCO4A1, SLFN14, SLX1A, SMARCAL1, SMG1, SMG8, SMIM20, SNN, SNRNP70, SNRPD1, SNTB2, SNX29, SPAG17, SPG11, SPHK2, SPINK4, SPINK5, SPNS1, SPOUT1, SPPL2C, SPRY2, SRPK2, SSH1, SSX2, SSX2B, SSX3, ST3GAL4, ST7, ST8SIA1, STK10, STK31, STMND1, STPG2, SULT1A2, SULT1A3, SYCP1, TAF11, TAF12, TAOK3, TBC1D12, TBC1D31, TBC1D3F, TBL1X, TCAF1, TCF4, TENM2, TET2, TEX10, TFAP2C, THSD4, TICRR, TIGD3, TLL2, TM2D2, TM9SF4, TMCO6, TMEM141, TMEM201, TMEM266, TMEM98, TMSB15B, TMSB15C, TMTC1, TNFRSF10B, TNNI1, TNRC18, TOP2A, TP53RK, TPSB2, TPSG1, TPTE, TRABD2A, TRAPPC9, TRHDE, TRIM2, TRIM22, TRIM4, TRIM5, TRMT1, TRPC6, TSC22D1, TSHR, TSLIG3B, TSPAN8, TSPOAP1, TTBK2, TTC1, TTC19, TTC34, TTC5, TTLL5, TXNDC9, UBE2N, UBE3B, UBL3, UBN2, UBXN10, UFC1, UNC13A, USH2A, USP18, USP25, USP53, UTP18, UTP20, UTRN, VDR, VEGFA, VPS13B, VPS4A, VSX1, VTI1A, VWF, WDR7, WHAMM, WHRN, WNT11, WNT4, WWP1, XKR5, XRN1, YEATS4, YIPF6, YIPF7, YME1L1, ZDBF2, ZDHHC6, ZFC3H1, ZIC1, ZIK1, ZNF100, ZNF121, ZNF292, ZNF354B, ZNF407, ZNF414, ZNF416, ZNF418, ZNF516, ZNF521, ZNF527, ZNF572, ZNF611, ZNF630, ZNF674, ZNF747, ZNF768, ZNF778, ZNF852, ZSCAN5A, ZZEF1

Column: 41598_2023_32568_MOESM5_ESM.xlsx-Genes_PRunique-symbol
Caption: detected more TADs in the CR condition (8152 vs. 5870 in PR, Supplementary Table **S5**)  Supplementary Table S5
Genes (732): AAK1, AATF, ABCB4, ABCC1, ABCC4, ACADSB, ACCS, ACOT7, ACSBG1, ACSL4, ACTR3, ACTR6, ADA, ADAM17, ADAM19, ADAM7, ADAM9, ADAMTS2, ADGRV1, AFF2, AGAP5, AGPS, AHR, AIM2, ALDH1A1, ALDH1A3, ALDH1L2, ALDOC, AMMECR1, AMMECR1L, ANGPTL6, ANK3, ANKH, ANKRD16, ANKRD23, ANKRD28, ANKRD39, ANKS1B, ANO2, ANXA10, AP3D1, APBA1, APOBEC1, AQP7, AQR, ARB2A, ARHGAP21, ARHGAP24, ARHGAP27, ARHGAP8, ARL1, ARPC5, ASB6, ATAD1, ATP1A1, ATP1B1, ATP6V1H, ATP8A1, ATP9A, B3GAT2, B3GNT2, B4GALT4, BACH2, BAHD1, BBS9, BCL10, BCL9L, BICC1, BLTP3A, BLTP3B, BMI1, BMPR1A, BRD8, BRI3, BRIX1, BRK1, BTNL2, C17orf67, C1orf159, C1orf53, C2orf42, C2orf78, C5orf34, CABLES2, CACNA1E, CACNG3, CACUL1, CAMK2G, CAMKMT, CAMLG, CAMSAP2, CARD10, CARD19, CAST, CASZ1, CBLB, CBX6, CCAR1, CCDC33, CCDC39, CCDC40, CCDC63, CCDC77, CCNB1IP1, CCNY, CD200R1, CD207, CD47, CDC42BPB, CDH12, CDH23, CDHR2, CDK10, CDK14, CDK15, CDK5R1, CECR2, CELF2, CELSR2, CENPO, CEP41, CES5A, CETN3, CFAP43, CFAP58, CFTR, CHD4, CHRNA1, CHRNB4, CHST9, CIPC, CLCC1, CLDN14, CLEC18A, CLEC6A, CLSTN2, CNBD2, CNNM1, CNTLN, COG5, COL17A1, COL23A1, COL3A1, COL4A4, COMMD10, COMMD3, COMMD3-BMI1, COPB1, COPS4, CPB1, CPED1, CR1, CRB2, CRTAM, CSGALNACT1, CSH2, CSMD3, CSNK1G3, CTNNA3, CTNND2, CTPS2, CTRL, CXCL17, CXCR5, CYP2A6, CYP2F1, CYP7B1, DAB1, DAZL, DCP1B, DDO, DDX1, DDX31, DDX60L, DENND1A, DEPDC4, DEPDC5, DERL1, DGKZ, DIXDC1, DMGDH, DMRTB1, DNAH10, DNAJA3, DNAJC1, DNAJC13, DNAJC21, DNASE2, DNER, DNM3, DNTTIP2, DOCK10, DOCK8, DPP6, DPYSL4, DRC8, DRGX, DST, DTNBP1, DUS4L, DUSP3, DYM, DZANK1, E2F7, EAF2, EAPP, EBF4, ECHDC3, EDIL3, EDNRA, EFHB, EFL1, EFNA5, EHHADH, EIF2S3, EIF3J, EIF4G3, ELMO1, EML6, ENDOG, ENTPD1, EPM2A, EPN1, ERC2, ERI1, ERMP1, ESR1, ESR2, FABP6, FANCC, FANCE, FAP, FARS2, FBRSL1, FBXL5, FBXO28, FBXO42, FBXW11, FBXW8, FER1L6, FES, FGD6, FHIT, FLNB, FNDC3A, FNDC3B, FOSL2, FOXK2, FOXS1, FRMD4A, FRYL, FXR1, GAA, GABPA, GABRE, GABRR2, GALNT7, GAREM1, GCA, GCGR, GLIS3, GLOD4, GNG7, GOLGA6B, GOLT1B, GPC6, GPR156, GPR180, GPSM2, GRAMD1C, GREB1L, GRIA2, GRK1, GSE1, GSPT2, GTF2H2C, GTF2I, GTF3C4, GTPBP2, GUCY2C, HACD2, HACL1, HCCS, HCRTR2, HDAC2, HDAC4, HECTD2, HECW1, HEXA, HHIPL1, HIBADH, HIF1A, HIVEP3, HLX, HMGA2, HMGN5, HOXC11, HOXD11, HOXD12, HOXD13, HPS1, HS3ST3B1, HSD17B11, HSPA12A, HTR2C, IFNAR1, IFT80, IGFL4, IGHMBP2, IGSF11, IK, IL36G, ILDR1, ILDR2, IMPG1, INTS7, IQCB1, ITGA1, ITGBL1, ITPR2, IVD, IZUMO4, JAKMIP2, JKAMP, JUN, KALRN, KANSL1, KANSL3, KAZN, KCNE5, KCNH5, KCNK9, KCNT2, KCTD1, KDF1, KDM2B, KIAA1191, KIF11, KIF20A, KIF21A, KIF3C, KIRREL3, KLF1, KLHDC8A, KSR1, LAT, LATS2, LCMT2, LETM2, LIN28B, LIN52, LMNTD1, LPCAT1, LRIG1, LRP10, LRRC37A3, LRRC37B, LRRTM3, LYL1, MAD2L1BP, MAGI1, MAML2, MAP3K1, MAPK9, MAPKAPK5, MARS2, MAST2, MAU2, MCF2L, MDM4, ME1, MEF2C, MEI4, MEIS3, MFAP5, MFN2, MGAM, MGST1, MICAL3, MICU3, MKRN3, MND1, MOB3A, MOBP, MRM3, MRPS9, MSRA, MTHFSD, MUC16, MUC2, MYL4, MYO1D, MYO3B, MYO5B, MYO5C, MYT1L, NAA25, NAA50, NAALADL2, NBPF4, NCF4, NDUFA2, NDUFAB1, NDUFAF5, NEB, NEDD4L, NEK10, NF2, NFIX, NHSL2, NLRP9, NMD3, NNMT, NOL4L, NOP2, NOSIP, NOTCH4, NPM2, NPPC, NPSR1, NR1H2, NR2E3, NRXN3, NT5C3B, NT5DC1, NTF3, NTMT1, NUF2, NXPE4, OAS2, OMA1, OPA1, OPHN1, OPRM1, OSBPL6, OXR1, PACS1, PACS2, PALB2, PARN, PATJ, PCBP3, PCDH12, PCDH15, PCDHB1, PCNX2, PCYT1A, PDCL, PDE10A, PDGFC, PDK2, PDLIM1, PES1, PGCKA1, PI15, PICALM, PIGB, PIGBOS1, PIGS, PIGU, PIK3R1, PKIB, PKNOX1, PKP4, PLEKHA6, PLEKHB2, PMP22, PMS2, PMVK, POLI, POLR3C, POTEI, POU2AF2, PPP3CC, PPP4R1, PPP4R3B, PPP6R3, PRDM8, PRKACB, PRKAG2, PRKAR2A, PRKCE, PRKG1, PRLR, PROM1, PRR14L, PRR5-ARHGAP8, PRRG2, PRUNE2, PSD3, PSKH1, PSMA6, PSMB10, PSMC1, PSMG2, PTCH2, PTGR2, PTP4A2, PTPRD, PTPRE, PTPRJ, RAB11A, RAB27A, RABGAP1, RABGAP1L, RAD51B, RALBP1, RALY, RAP1GAP2, RASGEF1C, RASGRF1, RB1CC1, RECK, RERE, RERG, RET, RGPD8, RGR, RGS12, RGS6, RGSL1, RHD, RIC1, RNF111, RNF115, RNF14, RNF44, RNF6, ROBO2, ROR1, RPL18, RPRD2, RPS21, RSL24D1, RSRP1, RUNX1, S100A2, S1PR4, SACK1G, SAMD4A, SCAMP1, SCAMP5, SCAND1, SCARB2, SCCPDH, SCIMP, SDK1, SDSL, SEC22C, SEMA4F, SERGEF, SETD3, SGCA, SGF29, SH2D4A, SH3BGR, SH3BP5, SH3GL3, SHANK2, SHC3, SHCBP1L, SHISA9, SIGLEC10, SIMC1, SIPA1L3, SLC14A2, SLC17A9, SLC24A1, SLC25A17, SLC25A31, SLC25A35, SLC27A6, SLC30A5, SLC35F5, SLC41A2, SLC44A1, SLC45A3, SLC4A7, SLC51A, SLC5A10, SLC6A5, SLC9A9, SLCO4A1, SLFN14, SLX1A, SMARCAL1, SMG1, SMG8, SMIM20, SNN, SNRNP70, SNRPD1, SNTB2, SNX29, SPAG17, SPG11, SPHK2, SPINK4, SPINK5, SPNS1, SPOUT1, SPPL2C, SPRY2, SRPK2, SSH1, SSX2, SSX2B, SSX3, ST3GAL4, ST7, ST8SIA1, STK10, STK31, STMND1, STPG2, SULT1A2, SULT1A3, SYCP1, TAF11, TAF12, TAOK3, TBC1D12, TBC1D31, TBC1D3F, TBL1X, TCAF1, TCF4, TENM2, TET2, TEX10, TFAP2C, THSD4, TICRR, TIGD3, TLL2, TM2D2, TM9SF4, TMCO6, TMEM141, TMEM201, TMEM266, TMEM98, TMSB15B, TMTC1, TNFRSF10B, TNNI1, TNRC18, TOP2A, TP53RK, TPSB2, TPSG1, TPTE, TRABD2A, TRAPPC9, TRHDE, TRIM2, TRIM22, TRIM4, TRIM5, TRMT1, TRPC6, TSC22D1, TSHR, TSLIG3B, TSPAN8, TSPOAP1, TTBK2, TTC1, TTC19, TTC34, TTC5, TTLL5, TXNDC9, UBE2N, UBE3B, UBL3, UBN2, UBXN10, UFC1, UNC13A, USH2A, USP18, USP25, USP53, UTP18, UTP20, UTRN, VDR, VEGFA, VPS13B, VPS4A, VSX1, VTI1A, VWF, WDR7, WHAMM, WHRN, WNT11, WNT4, WWP1, XKR5, XRN1, YEATS4, YIPF6, YIPF7, YME1L1, ZDBF2, ZDHHC6, ZFC3H1, ZIC1, ZIK1, ZNF100, ZNF121, ZNF292, ZNF354B, ZNF407, ZNF414, ZNF416, ZNF418, ZNF516, ZNF521, ZNF527, ZNF572, ZNF611, ZNF630, ZNF674, ZNF747, ZNF768, ZNF778, ZNF852, ZSCAN5A, ZZEF1

Column: 41598_2023_32568_MOESM5_ESM.xlsx-Genes_CRunique-ensgene
Caption: detected more TADs in the CR condition (8152 vs. 5870 in PR, Supplementary Table **S5**)  Supplementary Table S5
Genes (2036): AAK1, AARD, AASDHPPT, ABCA13, ABCA5, ABCB4, ABCB5, ABCC4, ABCD3, ABRA, ACAA1, ACAD10, ACADS, ACADSB, ACAP3, ACBD6, ACOX3, ACOXL, ACP6, ACRV1, ACSL4, ACSM2B, ACTN2, ACTR10, ACTR2, ACTR3B, ADA, ADAM22, ADAMTS18, ADAMTS4, ADAMTS9, ADAMTSL1, ADAMTSL3, ADAMTSL4, ADAP2, ADCK1, ADCY2, ADCY3, ADCY9, ADGRB1, ADGRE3, ADGRF3, ADGRG6, ADGRL2, ADGRV1, ADIG, ADM, ADORA2A, ADRA1D, ADRM1, AEBP2, AFF2, AFF3, AFG2A, AGPAT4, AGR2, AHNAK2, AHRR, AIF1, AIM2, AK9, AKAP13, AKT1S1, ALDH3A2, ALDH8A1, ALG10, ALG1L2, ALK, ALPK1, ALPK3, ALX1, AMBRA1, AMN, AMPD1, AMPD3, ANAPC10, ANAPC4, ANAPC5, ANGEL2, ANK2, ANK3, ANKFY1, ANKRD13B, ANKRD18A, ANKRD28, ANKRD37, ANKRD42, ANKRD44, ANKRD63, ANKS1A, ANKS1B, ANKUB1, ANO10, ANO3, ANO6, ANP32E, ANTXR1, AOAH, AP1G1, AP3B1, AP3D1, AP4S1, AP5Z1, APAF1, APBB1IP, APC, API5, APOF, AQR, ARAP3, ARCN1, ARF1, ARFGEF3, ARFIP1, ARHGAP11A, ARHGAP11B, ARHGAP19, ARHGAP22, ARHGAP27, ARHGAP28, ARHGAP29, ARHGAP32, ARHGAP42, ARHGAP5, ARHGAP6, ARHGEF10L, ARHGEF26, ARHGEF7, ARID5B, ARL1, ARL13B, ARL14, ARL14EP, ARL15, ARL6, ARL6IP6, ARMC5, ARNT2, ARPC3, ARPC4, ARPC4-TTLL3, ARPP19, ARSB, ARSH, ART3, ARX, ASAH2B, ASAP1, ASB2, ASB9, ASCC3, ASCL5, ASF1B, ASIC2, ASNSD1, ASS1, ASTN2, ASXL1, ASXL2, ASZ1, ATAD2B, ATG10, ATG2A, ATG5, ATG7, ATP13A4, ATP1B1, ATP23, ATP2B1, ATP6V1H, ATP7A, ATP8A1, ATP8A2, ATP9A, ATRAID, ATRNL1, ATXN1, ATXN1L, ATXN2L, ATXN7L1, AUTS2, AXDND1, AZI2, B3GALNT1, B3GLCT, B4GALT3, BACH1, BACH2, BAG4, BAP1, BARD1, BBS12, BBS7, BBX, BCAS2, BCAS3, BCCIP, BCO2, BCS1L, BDH1, BDH2, BICC1, BICD1, BICDL2, BIN1, BIRC6, BLM, BMP2K, BMP4, BNC2, BNIP1, BOD1, BRAF, BRAP, BRD8, BRI3, BRINP3, BRSK2, BSPH1, BTBD19, BTBD9, BTD, BTG3, BUB1B, BZW1, C11orf65, C12orf75, C17orf67, C18orf54, C1QB, C1orf141, C1orf21, C2CD2L, C2CD4B, C5orf15, C5orf63, C6orf89, C8orf44-SGK3, C8orf58, C9orf50, C9orf72, CA11, CABIN1, CABLES2, CACHD1, CACNA1C, CACNA1D, CACNB2, CACYBP, CAD, CADPS2, CALU, CAMSAP1, CAMSAP2, CAND2, CAPN6, CAPN7, CAPZB, CARF, CARMIL1, CASK, CASP6, CASP8, CASZ1, CATSPERB, CBLB, CC2D1B, CCAR2, CCDC106, CCDC148, CCDC149, CCDC150, CCDC152, CCDC167, CCDC169, CCDC169-SOHLH2, CCDC170, CCDC171, CCDC174, CCDC182, CCDC191, CCDC192, CCDC3, CCDC39, CCDC43, CCDC6, CCDC77, CCDC90B, CCDC93, CCER1, CCNA1, CCNB3, CCNK, CCSER1, CCSER2, CCT6B, CD163L1, CD164, CD247, CD320, CD34, CD44, CD86, CD96, CDC27, CDC42BPA, CDC42BPB, CDC73, CDH13, CDH19, CDH20, CDH23, CDH4, CDHR3, CDK10, CDK11B, CDK14, CDK17, CDK4, CDKN2AIP, CDYL, CEACAM1, CECR2, CELF2, CEP112, CEP295, CEP76, CEP85L, CERCAM, CERKL, CERS6, CETN3, CFAP221, CFAP36, CFAP46, CFAP58, CFAP97, CFH, CHCHD3, CHCHD4, CHCHD6, CHEK1, CHFR, CHMP1B, CHMP2B, CHMP4C, CHRM3, CHRM4, CHRNA7, CHST10, CHST2, CHST9, CILP, CIT, CKAP5, CLASP2, CLCN4, CLDN16, CLIP1, CLPTM1, CLPX, CLSTN1, CLTCL1, CLYBL, CMC2, CMSS1, CMTR1, CNBD2, CNGA2, CNGB3, CNKSR2, CNKSR3, CNOT10, CNOT11, CNOT2, CNOT4, CNOT6, CNTLN, CNTN1, CNTN2, CNTN5, CNTRL, COG3, COL11A1, COL12A1, COL1A1, COL20A1, COL23A1, COL25A1, COL4A1, COL4A3, COL4A4, COL5A2, COLGALT1, COMMD1, COPB2, COPG1, COPS2, COPS5, COPS7A, COPS8, CORIN, CORO2B, CORO6, CORO7, CORO7-PAM16, COX18, CPAMD8, CPB1, CPD, CPE, CPEB3, CPED1, CPNE4, CPQ, CPT2, CR1, CRADD, CRAMP1, CRB1, CRCP, CRIM1, CRISP1, CROCC, CRTC1, CRYBB2, CRYZL1, CSGALNACT1, CSMD2, CSPP1, CSTF3, CTDSPL2, CTNNA1, CTNNA2, CTNNA3, CTNNB1, CTNS, CTPS2, CUL3, CUX1, CWH43, CXCR1, CXorf38, CXorf66, CYB5D2, CYFIP2, CYP11A1, CYP2U1, CYP46A1, CYP4Z1, CYP51A1, CYSTM1, D2HGDH, DAAM2, DAB1, DALRD3, DAPK1, DARS2, DBP, DCAF16, DCDC2C, DCHS2, DCLK1, DCTN3, DDIAS, DDX1, DDX41, DDX46, DDX5, DDX60L, DEAF1, DENND1A, DENND1B, DENND2C, DENND4C, DEPDC1B, DERL1, DGKG, DGKI, DHDDS, DHRS12, DHRS3, DHX32, DIABLO, DIAPH3, DIP2C, DIS3L, DIS3L2, DKKL1, DLEC1, DLG1, DLGAP1, DLGAP2, DLGAP3, DLL1, DMBT1, DMD, DMKN, DNAH14, DNAH17, DNAH7, DNAH8, DNAJB13, DNAJC1, DNAJC10, DNAJC11, DNAJC3, DNAJC7, DNAL1, DNASE1, DNER, DNHD1, DNM3, DOC2B, DOCK1, DOCK10, DOK2, DORIP1, DPAGT1, DPH6, DPP3, DPT, DPY19L1, DPYD, DRC8, DRC9, DRG1, DRGX, DSE, DSG4, DST, DUSP10, DUSP23, DUSP26, DYNC1I1, DYNC1LI2, DYNLT3, DYRK1A, DYRK2, DZIP3, E2F3, E2F5, EAF2, EDA, EDN1, EEF1G, EEF2KMT, EFCAB8, EFCAB9, EFEMP1, EGFLAM, EGFR, EGLN3, EGR2, EHMT1, EIF2AK2, EIF3E, EIF4ENIF1, EIF5AL1, ELF2, ELMO2, ELN, ELOVL1, ELP4, ELP6, EMC2, EML5, EML6, ENPP2, ENPP3, EPB41, EPB41L1, EPB41L2, EPB41L3, EPB41L4A, EPB41L5, EPG5, EPHA4, EPHX1, EPM2A, EPS8, EPSTI1, ERC1, ERC2, ERCC6L2, ERH, ERI1, ERICH1, ERICH6B, ERO1A, ERVMER34-1, ESR2, ESRRG, ESYT3, ETS2, ETV6, ETV7, EVI5, EVL, EXD1, EXD3, EXOC1, EXOC3, EXOC4, EXOC5, EXOC6B, EXTL1, EYA2, EYS, FAAH2, FAM110B, FAM110D, FAM111A, FAM120C, FAM13A, FAM153A, FAM181A, FAM185A, FAM193B, FAM20B, FAM228B, FAM81A, FANCC, FAR2, FARP1, FBN1, FBXL17, FBXO11, FBXO22, FBXO36, FBXW11, FBXW7, FBXW8, FCAR, FCHO2, FDXR, FERRY3, FGD3, FGF12, FGF20, FGFR1, FGFR2, FGFRL1, FGGY, FHDC1, FHL5, FILIP1L, FKTN, FLT3LG, FMN1, FMNL1, FMNL2, FNBP4, FNDC3B, FNIP2, FOCAD, FOXA1, FOXA2, FOXD2, FOXJ2, FOXN3, FOXP1, FRAS1, FRG1, FRG2C, FRK, FRMD1, FRMD3, FRMD4A, FRMD5, FRMD6, FRMPD1, FRMPD4, FRRS1, FRYL, FUS, FXR1, FYRD1, GAB2, GABBR2, GABPB1, GABRG3, GABRQ, GADL1, GALNS, GALNT15, GALNT7, GALNT8, GALNTL5, GALNTL6, GDI2, GDPD2, GFM2, GFOD1, GGA1, GGACT, GGCX, GGT1, GINS1, GJB4, GJB5, GKAP1, GLDN, GLI1, GLI3, GLI4, GLIS1, GLOD4, GLRA2, GLRA3, GLTPD2, GLYATL1, GMDS, GMNC, GMNN, GNA14, GNAL, GNAQ, GNAT1, GNB4, GNG7, GNL2, GNPDA1, GNPNAT1, GOLGA4, GOLGA6L10, GOPC, GPATCH3, GPC1, GPHRA, GPN3, GPR135, GPR137C, GPR155, GPR156, GPR160, GPR61, GPSM2, GPSM3, GRAMD1C, GRAP2, GRB10, GRIA3, GRIFIN, GRIN2B, GRIN3A, GRK3, GRM5, GRM7, GSE1, GSK3B, GSTO1, GTF2B, GTF2E2, GTF3C3, GUCY2F, GULP1, GXYLT1, HACD1, HACE1, HACL1, HADH, HAO1, HAO2, HAPLN1, HBG2, HBS1L, HCRTR2, HDAC2, HDAC8, HDAC9, HDDC3, HEATR5B, HECTD1, HECW1, HELLS, HERC1, HERC6, HHAT, HIF1A, HIP1, HIVEP3, HJURP, HLA-DRB1, HM13, HMCN2, HMGB1, HMGN2, HMHB1, HMX3, HNF4A, HOMER2, HOXD10, HOXD9, HPN, HPRT1, HPSE2, HRH1, HRNR, HS3ST1, HSD17B11, HSP90AA1, HSPA12A, HTATIP2, HTR2A, HTR7, HTRA4, HUWE1, ICA1, IDE, IFIH1, IFT140, IFT20, IFT22, IFT57, IGF1R, IGSF11, IGSF8, IKZF2, IL15RA, IL17D, IL18R1, IL18RAP, IL1R1, IL1RAPL1, IL23R, IL36RN, IMMP2L, IMP4, IMPA1, IMPDH2, INHBE, INPP4B, INSL6, INTS12, INTS6, IPCEF1, IQCJ-SCHIP1, IQCK, IQSEC2, IRS1, ISG20, ISM1, IST1, ISY1, ISY1-RAB43, ITGA1, ITGA9, ITGAM, ITGAV, ITGB3BP, ITIH2, ITM2B, ITPK1, ITPR1, ITPR2, IVNS1ABP, JADE3, JAK1, JAKMIP2, JAM2, JAZF1, JOSD1, JRKL, KANK4, KANSL1L, KAZN, KCMF1, KCNA2, KCNA7, KCNAB2, KCNB2, KCNC1, KCNC3, KCNG2, KCNH5, KCNIP1, KCNIP4, KCNJ6, KCNJ9, KCNK1, KCNK9, KCNMA1, KCNQ3, KCTD1, KCTD2, KDM2B, KDM6A, KIAA0319, KIAA0586, KIAA0825, KIAA1217, KIF11, KIF13A, KIF1B, KIF22, KIF26B, KIF4A, KIF5B, KIF7, KIR3DL1, KIR3DL2, KIRREL3, KIZ, KLC4, KLF12, KLF13, KLF3, KLHL24, KMT2A, KNDC1, KRCC1, KREMEN1, KREMEN2, KRT13, KRT72, KRTAP16-1, KRTAP17-1, KRTAP19-1, KRTAP5-10, KRTDAP, KSR2, KYAT1, L3MBTL4, LAMA2, LAMA3, LARGE1, LARP1B, LATS1, LAYN, LCOR, LCP1, LDLRAD3, LDLRAD4, LELP1, LEO1, LEPR, LETM2, LGR5, LHX5, LHX9, LIFR, LIN52, LIPE, LMBRD1, LMLN, LMNA, LMNTD1, LMOD3, LMX1B, LPAR6, LPP, LRAT, LRBA, LRCH1, LRIG1, LRP2BP, LRP6, LRRC31, LRRC49, LRRC75A, LRRC8C, LRRC9, LRRD1, LRRIQ1, LRRN3, LRTM3, LSM1, LTBP1, LTN1, LYPLAL1, LYRM4, LYST, MACC1, MAFF, MAGEA9, MAGEL2, MAGI1, MAGI2, MAGI3, MAMDC2, MAML2, MAML3, MAMLD1, MAN1A2, MAP1B, MAP2, MAP3K13, MAP3K19, MAP3K7, MAP4, MAP9, MAPK10, MAPK6, MAPK8, MAPKBP1, MAPRE2, MARK3, MARVELD3, MAST2, MAT2A, MAU2, MBOAT2, MCC, MCCC2, MCF2L, MCMDC2, MCPH1, MCTP1, MCU, MCUB, MDM4, ME3, MECOM, MED13L, MED15, MED19, MED23, MEGF10, MEGF9, MEIG1, MEIKIN, MEIOC, MELK, METTL16, MEX3B, MFAP3, MGAM, MGAM2, MGAT1, MGAT4C, MGAT5B, MGLL, MGST1, MGST2, MIA3, MIOS, MIPOL1, MITD1, MITF, MKRN2, MKRN2OS, MLKL, MLLT10, MLLT3, MMADHC, MMP1, MMP13, MMP27, MMRN2, MOK, MOXD1, MPDZ, MPP4, MPPED2, MPV17, MRC1, MRFAP1L1, MRGPRG, MRGPRX3, MROH2A, MROH7, MROH9, MRPL1, MRPL2, MRPL30, MRPL37, MRPL57, MRPS14, MRPS27, MRPS28, MS4A15, MSI2, MSRB3, MSX2, MTCH2, MTERF1, MTFMT, MTFR1, MTHFD1L, MTHFSD, MTMR10, MTRF1, MUC2, MX1, MYDGF, MYH10, MYH11, MYH15, MYL5, MYLK, MYLK2, MYO10, MYO16, MYO1B, MYO1E, MYRIP, MYT1L, MZT1, N4BP2, NAA25, NAALADL2, NABP1, NAGS, NALCN, NAP1L1, NAV3, NBEAL1, NBPF3, NCAPG, NCBP2L, NCK2, NCKAP5, NCOA2, NCOA3, NCOA6, NCOR1, NCS1, NDEL1, NDUFA7, NDUFAF3, NDUFAF4, NDUFAF5, NDUFB9, NEB, NEBL, NECAP1, NEDD4L, NEK1, NEK10, NEK7, NEUROG2, NEXN, NF1, NFAT5, NFIB, NFKB1, NFRKB, NFYA, NGLY1, NHLRC3, NHS, NIM1K, NIPA2, NKIRAS2, NKX2-4, NLGN1, NLN, NLRC5, NLRP1, NMD3, NME7, NME9, NMNAT2, NNT, NOC4L, NOD1, NOL4, NOL4L, NOP58, NOS1AP, NOTCH3, NOTCH4, NOTO, NOXA1, NPAS3, NPY, NPY1R, NR1H2, NR1I2, NRAS, NREP, NRG1, NRG4, NRP2, NRXN1, NRXN3, NT5DC2, NTF4, NTMT1, NTNG1, NTPCR, NTRK2, NTRK3, NUAK1, NUDC, NUDT4, NUDT8, NUF2, NUP153, NUP43, NUTM1, OARD1, OCA2, OFD1, OLFM2, OLFM3, OMA1, OPALIN, OPCML, OPHN1, OPN1LW, OPN1SW, OPRM1, OR2AE1, OR5V1, OR7G1, OR8B3, ORC3, OSBPL10, OSBPL2, OSBPL3, OSBPL8, OSBPL9, OSTC, OSTN, OTUD7A, OTULIN, OVOL2, OXR1, OXSM, P2RX6, P2RY11, P3H2, PACRG, PACRGL, PAK1IP1, PALLD, PANX3, PAPSS1, PAQR3, PAQR4, PARD3, PARD3B, PARK7, PARP4, PARVG, PATJ, PBXIP1, PCCA, PCDH1, PCDH11X, PCDH15, PCDH7, PCDHGA1, PCED1B, PCF11, PCNT, PCNX1, PCNX2, PCSK5, PCSK6, PCYT1A, PDCD6, PDCL, PDE10A, PDE11A, PDE1A, PDE3A, PDE3B, PDE7A, PDGFA, PDGFC, PDHX, PDK1, PDLIM2, PDPR, PDXDC1, PDZD11, PEBP1, PEBP4, PEG10, PELI1, PELI3, PEX26, PEX5L, PEX7, PFKL, PGCKA1, PHACTR2, PHACTR3, PHF3, PHF6, PHF7, PHIP, PHKA2, PHTF2, PHYHD1, PI4K2A, PIEZO2, PIF1, PIGL, PIGS, PIGZ, PIK3AP1, PIK3C2G, PIK3CD, PIK3R1, PIP4K2A, PITPNA, PIWIL3, PJA2, PKD1L3, PKIB, PKMYT1, PKNOX1, PKNOX2, PLAC9, PLCB1, PLCB2, PLCB4, PLCE1, PLCXD2, PLD1, PLEKHA3, PLEKHB2, PLEKHD1, PLEKHG1, PLGRKT, PLP2, PLXDC2, PLXNA4, PMEPA1, PNCK, PNISR, PNKP, PNPLA3, POC1B, POFUT3, POLG2, POLN, POLR2M, POLR3C, POMT2, POP4, POTEE, POTEF, POU1F1, POU2AF2, POU2F2, PPA1, PPA2, PPAN, PPAN-P2RY11, PPCDC, PPEF1, PPHLN1, PPIC, PPIL1, PPOX, PPP1R14C, PPP1R15B, PPP1R16B, PPP1R42, PPP1R8, PPP2R2A, PPP3CA, PPP3R2, PPP6R3, PRB2, PRCP, PRDM2, PRELID2, PRICKLE3, PRKACA, PRKACB, PRKCE, PRKX, PROSER1, PRPF19, PRPS1, PRPS2, PRR20E, PRR27, PRR5, PRRC2A, PRSS23, PRSS51, PRSS55, PSD3, PSMB7, PSMC4, PSMD1, PSMD11, PSMD2, PSMG2, PTAR1, PTBP2, PTCD1, PTCD2, PTCH2, PTCHD4, PTH, PTH2R, PTK2, PTK2B, PTK6, PTPN22, PTPN3, PTPN9, PTPRD, PTPRG, PTPRM, PTPRN2, PTPRS, PTTG1, PUM1, PUM2, PXDNL, QDPR, QRFPR, QTRT2, R3HCC1L, RAB11FIP5, RAB27A, RAB37, RAB3C, RAB40A, RAB41, RAB42, RAB6A, RABGAP1L, RAD51AP1, RAD51B, RAG1, RAI1, RALGAPA2, RAP1A, RAP1GAP2, RAP2A, RAPGEF2, RAPGEF5, RARB, RASGEF1A, RASGEF1C, RASGRF1, RASGRF2, RASGRP1, RASSF3, RB1, RB1CC1, RBBP4, RBBP8NL, RBL1, RBM22, RBM46, RBMS3, RBPJ, RBPMS, RCC1L, RDX, REC114, RECK, REDIC1, REEP3, REL, RELA, RELL1, REPS1, RERE, RERG, RET, RFX3, RFX8, RGL1, RGSL1, RHBDD2, RHCE, RHOD, RIMKLB, RIMS2, RIPPLY2, RMDN3, RNF13, RNF130, RNF14, RNF146, RNF180, RNF185, RNF216, RNF220, RNF25, RNF32, RNF38, RNF4, RNGTT, ROBO1, ROCK2, ROPN1L, RORA, RPL14, RPL24, RPL35A, RPL39, RPLP0, RPP25L, RPS15A, RPS23, RPS29, RPS6, RPS6KA3, RPS6KA5, RPS6KL1, RPSA2, RRM1, RRM2, RSPH10B, RSPO2, RSRC1, RTCA, RTF1, RTTN, RUNX1, RUNX3, RYBP, S100Z, S1PR3, SACK1H, SALL3, SAMD12, SAMHD1, SAP130, SARAF, SASS6, SATB1, SATB2, SBNO1, SCAF11, SCD5, SCFD2, SCHIP1, SCML1, SCN1B, SCNN1G, SCYL2, SEC22C, SEC31A, SEL1L3, SEMA3C, SEMA3D, SEMA3E, SEMA3F, SEMA6D, SENP6, SENP7, SERGEF, SERPINB13, SETBP1, SETD2, SETD3, SETD4, SF3B6, SFPQ, SFRP1, SFXN5, SGCE, SGCZ, SGF29, SGO1, SGO2, SGPP2, SH2D4A, SH3GL1, SH3GL3, SH3KBP1, SH3PXD2B, SH3TC1, SH3TC2, SHPRH, SHROOM1, SHTN1, SIL1, SIM2, SIN3A, SKA3, SKAP2, SKIC8, SLAMF1, SLC12A4, SLC13A1, SLC22A1, SLC25A1, SLC25A12, SLC25A13, SLC25A24, SLC25A26, SLC25A28, SLC25A31, SLC25A38, SLC26A8, SLC27A5, SLC27A6, SLC2A7, SLC34A2, SLC35F1, SLC35F2, SLC35F3, SLC35F5, SLC36A2, SLC38A6, SLC39A11, SLC39A14, SLC39A8, SLC44A1, SLC4A10, SLC4A7, SLC51A, SLC5A10, SLC5A9, SLC60A2, SLC71A1, SLC7A11, SLC8A2, SLC9A9, SLC9B1, SLC9B2, SLC9C2, SLCO1B1, SLCO3A1, SLFN12L, SLIT1, SLIT2, SLITRK5, SLU7, SLURP1, SMAD9, SMARCA4, SMARCAD1, SMIM12, SMS, SMTN, SMYD3, SMYD5, SNAP29, SNCAIP, SND1, SNRPB, SNRPC, SNTA1, SNTB1, SNX14, SNX19, SNX24, SNX29, SNX6, SORBS1, SORCS1, SORCS2, SORCS3, SORL1, SOS1, SOWAHA, SOWAHC, SOX7, SP3, SPARCL1, SPATA13, SPATA2L, SPDYA, SPDYE1, SPECC1L, SPESP1, SPHKAP, SPIRE1, SPMIP5, SPON1, SPRYD3, SPTAN1, SQLE, SRGAP2, SRMS, SRPK1, SRPX2, SSBP1, SSMEM1, ST3GAL3, ST8SIA6, STAB2, STAC, STARD13, STARD4, STAT2, STIM1, STK10, STK3, STK32A, STK39, STK4, STMND1, STRADB, STX8, STXBP5, SUCLG2, SUCO, SUGCT, SUMF1, SUSD2, SV2B, SV2C, SWT1, SYCP1, SYCP2, SYCP2L, SYNE2, SYNJ2, SYNPO2L, SYT1, SYT14, SYT17, SYTL4, TAB2, TACC3, TAF12, TAF15, TANC2, TAOK1, TAS2R5, TASP1, TATDN1, TAX1BP1, TAX1BP3, TBC1D17, TBC1D19, TBC1D2, TBC1D22A, TBC1D22B, TBC1D30, TBC1D32, TBC1D4, TBC1D5, TBC1D8, TBC1D9B, TBCC, TBL1XR1, TBR1, TBX10, TBX15, TCEA1, TCERG1, TCF12, TCF4, TCF7L1, TCN2, TCP11L1, TDRD3, TEAD2, TEAD3, TEFM, TEKT1, TENM2, TERB2, TERF2, TEX10, TG, THADA, THAP9, THEM6, THEMIS, THOC2, THOC3, THOC6, THRB, THSD4, TIAM1, TIGD4, TIPE1, TJP2, TLL2, TLN2, TLR8, TM4SF1, TM9SF4, TMC1, TMCO5A, TMEM101, TMEM109, TMEM114, TMEM116, TMEM117, TMEM129, TMEM135, TMEM164, TMEM167A, TMEM170B, TMEM184B, TMEM209, TMEM217, TMEM237, TMEM266, TMEM41B, TMEM47, TMEM63A, TMEM63C, TMEM70, TMLHE, TMPO, TMPRSS15, TMPRSS2, TMSB10, TMTC1, TMTC2, TMTC3, TMX2, TNFAIP1, TNFRSF21, TNFSF8, TNKS, TNPO1, TNRC6B, TNS2, TNS3, TNXB, TOM1, TOMM5, TOR3A, TP53I3, TP53INP2, TPD52, TPH2, TPRG1L, TPT1, TRABD2A, TRAF6, TRAK2, TRAP1, TRAPPC6B, TRAPPC8, TRAPPC9, TRDN, TRIM2, TRIM24, TRIM4, TRIM43, TRIO, TRMT10B, TRMT10C, TRMT13, TRMT1L, TRPC4AP, TRPC7, TRPM3, TRPM7, TSC22D1, TSC22D3, TSG101, TSGA10, TSLIG1, TSN, TSNARE1, TSPAN11, TSPAN31, TSPAN5, TSPEAR, TSPYL1, TTC14, TTC17, TTC19, TTC21B, TTC23L, TTC27, TTC29, TTC33, TTC39A, TTC6, TTC7A, TTC7B, TTC8, TTI2, TTLL1, TTLL5, TUSC3, TVP23C, TVP23C-CDRT4, TXNDC11, TXNDC16, TYRO3, UACA, UBA6, UBAP2, UBE2D3, UBE2E3, UBE2O, UBE2Q1, UBE2S, UBE4B, UBIAD1, UBR1, UBR3, UBTD1, UBXN2A, UCHL5, UEVLD, UFL1, UFSP2, UIMC1, ULBP3, UMPS, UNC119, UNC45A, UNC79, UNC93B1, UPF2, UQCC5, UQCR10, USH2A, USP34, USP39, USP42, USP45, USP53, USP9X, UST, UTF1, UTP14A, UXS1, VANGL2, VAT1L, VAV3, VDR, VEPH1, VIPAS39, VMA22, VMO1, VPREB3, VPS13B, VPS13C, VPS33A, VPS50, VPS54, VRK2, VRTN, VSIG10, VTI1A, VWA3A, VWDE, WDFY3, WDR11, WDR12, WDR20, WDR25, WDR37, WDR4, WDR6, WDR70, WHAMM, WHRN, WIPI1, WIPI2, WNK3, WRAP73, WWOX, WWP1, XK, XKR5, XRCC5, XRRA1, XTBD1, XYLT2, YAP1, YEATS2, YEATS4, YIPF6, ZBTB1, ZBTB11, ZBTB25, ZBTB35, ZBTB45, ZC2HC1B, ZC3H13, ZC3HAV1, ZCWPW2, ZDHHC14, ZDHHC19, ZDHHC22, ZDHHC23, ZFAND3, ZFAND5, ZFAND6, ZFPM2, ZFYVE16, ZFYVE27, ZKSCAN2, ZMAT5, ZMYM2, ZNF106, ZNF114, ZNF124, ZNF140, ZNF142, ZNF143, ZNF18, ZNF25, ZNF280D, ZNF30, ZNF318, ZNF331, ZNF333, ZNF33B, ZNF354A, ZNF365, ZNF37A, ZNF383, ZNF385D, ZNF396, ZNF407, ZNF417, ZNF430, ZNF431, ZNF438, ZNF462, ZNF516, ZNF548, ZNF557, ZNF580, ZNF581, ZNF582, ZNF596, ZNF629, ZNF638, ZNF671, ZNF674, ZNF70, ZNF704, ZNF74, ZNF765, ZNF782, ZNF789, ZNF821, ZNF830, ZNF85, ZNF853, ZNF878, ZPBP, ZSCAN25, ZSCAN5A, ZZEF1
